Source: Rummagene, which extracts columns of genes from supplementary tables. Genes are given as human symbols even where the study used another organism, and not in the table's order.

Genes (17): ABL2, APC, BMPR1A, BRAF, CDKN2C, CREB1, DNAI7, EXT1, FOXP1, MAFB, MAPK8, MYC, PDGFRB, RB1, SIK3, SOX4, SS18
Column: cells-07-00186.nxml--Candidate_Gene
Caption: in cytogenetic regions that contain candidate genes involved in cancer processes are shown in **Table 1**  Cytogenetic alterations on chromosome regions that contain candidate genes involved in cancer processesABL2CDKN2CCREB1FOXP1APCPDGFRBSOX4CAV1, METBRAFEXT1MYCMAPK8BMPR1ASIK3CASC1RB1SS18MAFB

Paper: PMC6262427
